Paper: PMC11730457
Source: Rummagene, which extracts columns of genes from supplementary tables. Genes are given as human symbols even where the study used another organism, and not in the table's order.

Column: EJE-29-64-s001.docx-2-
Genes (19): RPS16, FAU, RPS21, RPS5, RPS20, RPS27, RPS26, RPS29, RPS23, RPS25, RPS19, RPS15, RPS24, PSMD1, RPS18, HTR1E, RPS13, RPS17, RPS28
